Paper: PMC5586336
Gene lists read by software from the paper's tables and supplementary files (Rummagene). Names were converted to human gene symbols, whatever the organism studied; row order is not kept.

Column: FEB4-7-1246-s002.xlsx-anova-Gene_Symbol; FEB4-7-1246-s002.xlsx-G2-G1-Gene_Symbol; FEB4-7-1246-s002.xlsx-G3-G2-Gene_Symbol; FEB4-7-1246-s002.xlsx-G3-G1-Gene_Symbol; FEB4-7-1246-s001.xlsx-Sheet1-Gene_Symbol
Caption: respectively, identified in G1 versus G2, G2 versus G3 and G3 versus G1 (Table **S2**)  Table S2. The identified differentially expressed genes in G1 versus G2, G2 versus G3 and G3 versus G1  Click here for additional data file
Genes (1243): TRADD MBTD1 RADIL TCN2 CHKA PITX1 PARD6G NHSL3 HAS3 PSMB1 RBM38 HCAR2 IL36G DOHH STAG3 CALML3 SHKBP1 MAN2A2 LRFN1 TOM1L2 SS18L1 SHC1 DCUN1D5 TRIM44 EML2 PTHLH ZNF620 TCAF2 RPL23A H4C3 CA12 KAT5 DECR1 CHMP1A MCTP1 LYPD3 TRAF3IP2 DEF6 NASP ABLIM2 FLRT3 ERO1A CLTB VEGFA ARFIP1 ARNT2 TAFA5 FKBP8 PPP1R7 C1QTNF4 ZFP36L1 ARMH4 KCTD5 SYNGR2 BAK1 DNAH17 OASL ZNF141 PFDN4 CAPN12 ST6GAL1 ERO1B RABGAP1 PPIA MFN2 ZBTB7A TMEM54 TSPAN10 POLDIP2 LACTB IDI1 CCNG1 ANXA1 SPHK1 EHD2 SYTL1 DUOXA1 TDRD10 RAET1E CCM2 ARHGAP27 DACH1 TSSK1B KIAA1549 ZDHHC1 S100A3 ZBTB18 PSMA4 PARD6A ADAM11 TGIF2 INPPL1 ADAMTSL3 KRT6A CAST PLEKHG5 TMEM79 ABCF3 ATP6V0D1 ACAP3 RNPEPL1 ZNF248 FAM53A GPRC5B HESX1 LY6K KRT14 PIP5KL1 AGPAT4 EIF2S1 GJB6 IFI27L2 SEMA3A PXYLP1 AIF1L MARK3 MXD1 ITGA6 MMP28 ZNF551 NOL3 MINK1 RBP5 PROC CSF3R HOXC10 FRMD8 STC2 SPATA13 BMAL2 PC CGAS NR1D1 ADA ABHD16A GOLGA1 RUSC1 KMT5C GANC UBA6 ZNF417 PLCB3 DNMBP NAPG FAM89A ZNF669 RBP7 IZUMO4 HSPA1A TRAF5 NUDT8 CMIP CRABP2 RPS6KA4 IVL CTNNBIP1 LPAR1 CFL1 SYK RAP2B CCS IL20RB LONRF2 FGF11 ZNF598 BCL9L GNAI1 ARF6 DHRS4 SAMD9 TRERF1 RARB PAK6 ABT1 SERINC2 CCDC142 MSMO1 RXRA KRT16 POU5F1 FNDC5 BAIAP2 VPS37C RGS5 HSPA1L PIP5K1B ARHGAP26 RAB11FIP5 NTN1 CDK9 NXF1 HOXC13 MYEF2 ARSI ZCCHC10 NNAT SORD KRT6B CBS LOXL3 INKA1 BTBD10 LYPD5 AMER1 CARD10 SEC16B KDM2A CACNA1E ZNF195 PIK3R3 NMRK1 ASB3 SLC25A29 FAM174A ARHGDIA MREG SNX16 NOCT KIF16B ASNS KCNJ11 SLC22A3 RETSAT PANX1 AKAP12 WDR35 GNAS ASXL1 SNX3 HSPB1 SQOR PDLIM5 KLC3 RHOD PPP1R1C ZFPM1 KATNA1 FSCN1 ELF4 POLD4 RPL15 TOMM40L APOBEC3C TICAM1 PDLIM1 NMNAT1 POU2F1 SLC29A4 MYO1C VPS4A PCSK1N IRF6 LAMC2 DHRS4L2 TMEM242 NR6A1 LRRN1 FMO2 DOCK3 ULBP2 PCDHGC5 NFKBIB GNL3 PLRG1 RGS20 EHD1 NSMCE4A MOCS2 GPR137C ELOVL1 PPP1R13L GNAZ DSP PHF10 HAUS2 CFAP69 STX4 SACK1G ADGRG2 CIMAP1C MAPK1IP1L SH3GL1 TDRD6 RPS6KB2 NBPF1 CCDC120 SACK1A TIPIN TMEM108 S100A10 NT5M P4HA2 AGBL5 ISCA2 GCDH MEST NR3C2 UBE2D3 PIM1 XPC NCDN HID1 DRAP1 RABGGTA CYP51A1 MOCOS ZNF185 CAV1 GJB5 PGAM4 CLEC16A PRH1 B4GALT5 NXPH4 RAB3D HMGB1 YKT6 RAET1G ZNF649 N4BP2L1 PIAS4 SERPINB5 SLC35A4 ITGA3 ISYNA1 ATP9B TRRAP GALNT1 MBOAT2 LAMA1 GRK2 PXDN C12orf75 ARFGEF3 SLC9A1 LPIN2 CDK20 FRMD4B PHLDA1 CYB5R1 PRICKLE3 KLF10 LRRC4B ST3GAL3 ZNF134 ZFYVE19 BTBD6 MIB2 BIRC5 ARHGEF18 TUT7 RETREG3 POU3F1 AS3MT RCC1 GJB3 PLS3 B3GNT7 CLMB CTXN1 ELL2 MAP7D1 TUBA4A QDPR S100A11 BRMS1 H3C10 SERTAD1 AP1M1 H2AC18 PTGS1 CLCA2 CYP1B1 TMUB1 ZNF90 PSMB7 SYT2 ALDH3B2 SLC38A12 NDRG1 GSTO2 CYLD PITPNM1 DGKD CES4A TMC8 APLN GSKIP SUCLG1 ZNF789 PRDX3 MVK ITGA9 AIMP1 CAND2 STMN1 VSNL1 EFNB1 MIMS1 FAM110C TAF12 PLEKHM2 B3GNT8 LRRC8E ZBED2 ABCC4 KCNK6 AHNAK2 GNG7 RHBDL2 ERG28 EXTL3 DNAJC7 EDRF1 PLEKHO1 KDM7A SIRT2 CYFIP2 SDHAF2 JKAMP VCPKMT ZDHHC5 PFKFB2 TMTC4 PLD2 PLEC C9orf85 GPR85 CALCOCO2 PPP2R5C ORMDL2 WDR36 CERS3 HADHA DISP2 GLRX2 AMPD3 ADGRA3 ZBTB12 PXN SACK1H EVI5L KCNIP4 PCDHB14 ING3 ANKRD29 DNASE1L1 CLSTN1 COPZ2 SLC16A10 P3H2 KRT6C NINJ2 ELP4 KHDRBS3 MAK MSN RHBDF2 ZMYND8 SOX15 PCF11 ARSJ PDGFC PYGL GYS1 PKP1 SMARCC1 TSC22D2 DUSP7 CXCL12 CBX2 ZDHHC23 PKP3 FAM241A LIMA1 SESN3 SMIM29 ABCB8 RENBP IFFO2 HGS PCDHGA10 ARL4D ZDHHC12 STXBP1 SHC3 EFCAB10 PGGT1B DDA1 HBEGF APOD SLC16A4 IL1A ITPRIP LAMB3 CDH1 SFN FARP1 GRAMD2A FAAH PARD3B MTHFD2 DEPDC7 CAP1 TSPOAP1 STARD5 BDKRB2 ANXA2 PSIP1 ADCY6 SCAMP2 CERS4 ORAI2 ZNF606 SNX11 MOB3A YPEL1 NDE1 GJA3 TGFB1 MGP GPR87 EPPK1 SLAIN1 USP32 NUAK2 RAB1B SMOC2 ARLN PLEKHB1 DUS2 NPEPPS SPOCK2 RABL2A GALK2 CEACAM19 DBNL PNMA6A ADIRF MBP FAHD1 CYP2D7 VPS52 RAI14 NFE2L1 ZNF483 C1orf116 CTNND1 DPP3 PLEKHG3 EPHB1 LBR NGEF CDIN1 FHIP2A CCDC97 LHX4 PPARG OVOL1 CHRFAM7A ANP32A MALL DCBLD1 CSPG5 PRDM1 NPHP1 DMD TMEM170B CPED1 DAPP1 TAF1L CHDH EFNA3 SLC61A1 ADNP PRRG2 TINCR SDC1 EXD3 MPI CAMKMT SLC39A6 CA2 LDLR PPP1R9B EFHD1 TOR1B FBXW10B GNAI3 TMCC3 MAPKBP1 ZFYVE21 METRNL FEM1C ZNF680 TMEM87A FAM171A1 KLF4 SLC25A28 AXIN2 KGD4 ECM1 ZNF362 JPT1 RRP36 BICD2 PHGDH CHN2 DDX19A SYT7 MED18 REPS2 BAIAP3 FHIP1A EMID1 TNFRSF12A BLOC1S2 EHD4 PRKD3 PIEZO2 CCDC106 TOB1 MARK2 CRYBG2 FAM131C CDH3 OLFML2A ZCCHC9 INAVA GPR153 MEAK7 FGFBP1 C5orf34 STAP2 ATP8B3 ZNF512B AFG1L NECAB3 WNT6 SRP68 CDC37L1 SLC26A1 E2F3 KCNMB3 CLSTN2 CLPTM1 LPCAT2 PCMT1 HMGCR ARHGEF37 PARM1 SP4 ZBTB10 PMFBP1 DSC3 PRXL2A CKMT1B MAP3K11 LPAR5 TUBA1C ANXA8L1 NLRX1 GASK1A SYCP2 PHLDA2 KIF7 MGST2 EML3 PACRGL CACNA2D2 TNFSF9 E2F5 MYO1E CAPN1 SNX15 TXNRD3 DIPK1B SZRD1 TM6SF1 IL17RB KDF1 PVR CAB39L CCDC159 SCN5A VASH2 LAD1 ZC3HAV1 NECTIN4 CLCN4 DNAJC6 MNT MRPL58 ZNF496 TMEM134 SOBP SLC52A3 RCN1 TBX6 NT5C3A NOD2 PTOV1 TEX14 ZBTB43 ZNF124 PURA NEURL2 STX1B PRR15 RAB42 NRIP2 CACNB2 GLB1L2 TPSAB1 DENND2C SLC10A7 DPM2 TMSB15B PPP4R1 DPF1 SLC14A1 SPRR1B ZNF474 PPM1J UBE2L3 RCOR1 TIPARP ACVR2B SLFN11 EPHA1 UNC5B RCBTB1 ACAT2 NSDHL GSTP1 SNAI2 FZD2 IL1RAP PRTG TUB IGFBP6 RASD1 VDR USB1 ATL3 LTB4R F2RL1 ANK1 RAMAC AFAP1L2 LRIG1 PRKAR2B PLCD3 PRDX5 ALOX12B ZNF512 NIPAL4 DRC10 MDFI XG ITPRID2 SPICE1 CNNM3 VASP INTS5 GADD45G ZNF577 CSNK1A1 SLC10A3 MICALL1 PKN1 CP GYG2 MYOM3 NAB1 BEX4 CNGB1 SEMA4B KCNQ5 ADK TK1 MAPK6 CNEP1R1 TNFAIP8 DSG3 HSPA4L PLEK2 TM4SF19 SLC27A5 PRRT3 TUFT1 MYB RALA IL22RA1 H2BC12 FDXR MKNK2 CEP170B IDH3A CHPT1 ZNF713 FOSL1 NUMB SNW1 NACC1 TPPP3 SFRP1 MIDEAS EIF2B2 P4HB MIMS2 RIN1 MEX3A S100A2 XRCC4 PBX4 ARHGEF5 SH3BP1 GPR68 RAP2C TRIL RAD54L2 TCEA2 UBA1 ARPC5L ARHGEF25 ST14 INO80C DCAF16 ASPNAT INTS13 HTR7 IPPK DUOX2 SLC5A10 OTUB1 ZNF566 TMEM179B UPP1 DCTN2 ARRDC1 EPS8 PLEKHM1 MGAT4A ATP6V0A1 KIF6 HSPB8 PLAUR EHBP1L1 PSEN1 TLCD3A CDKN1A FZR1 MFSD11 UBE2Z GLIS1 FRZB SPACA9 VAMP8 LY6D KCNK7 IL17RD UBE2Q2 PSMC6 ZSCAN2 BDKRB1 LMO4 SOX4 COQ8A PSORS1C2 INF2 ZNF799 SALL2 NT5C REEP4 NAPRT BFSP1 APBA2 TPRG1L SH3RF2 KCTD9 DUOX1 MAP3K9 PELI2 DSG1 MAP2K3 TMC7 CAPN3 KLK10 SPOCD1 ELMO1 NAP1L1 SELENBP1 ADM2 NOA1 SACK1B LYSMD4 PPARD SSH3 SPRYD3 LSM14B FABP5 KCTD11 ILRUN TMEM92 PNPO PHKG1 ASCC2 BNC1 LINS1 PSMD12 ZNF33A LTB4R2 EPN1 PPM1H DAPK1 RRAS2 PTBP2 SEL1L3 ZNF550 PPP1R11 DTNB NAA15 PYCARD PAPSS2 CAPS CPLANE2 CNOT12 PLP2 EZR RAB10 PEF1 ZNF14 INPP4B PAM ZNF853 PIKFYVE JUP BCL10 ETFDH DIAPH1 KRT80 RALGDS CAMSAP1 PLXND1 YOD1 GLCCI1 TBC1D10B CLEC2B USP54 ACP5 DGKA NRARP CCDC43 NAGS TSLP LEF1 ZNF213 CAMK2B FBLIM1 HMOX2 AP3S1 C9orf40 KLHL23 HYAL1 GKAP1 SOX10 PLCB4 KCNG1 VGLL4 CIZ1 GMCL1 CAV2 MYCN RNF157 RB1 MPZL2 FAT2 NDEL1 DNAH14 NRROS PALM2AKAP2 PRKD1 MAST4 OSTF1 RAB8A ZBTB38 NEFL DAAM1 BHLHE40 GPC2 SETMAR PERP PGF WNK3 NRG1 TSLIG3C PLCG1 CFAP157 ACOT7 UBE2V2 UBXN11 CTPS2 FCHSD1 PODNL1 PKM PERM1 AMOT CDHR1 ITGB4 SLC35E4 PEAR1 ALDOC ALOXE3 EGLN3 BCL2 EFHD2 LRRC28 MED6 SDCBP2 SACK1C IL18 RASL10B PCDHGA12 DCUN1D3 TMBIM1 ADRB2 CAVIN1 ANXA8 ZNF331 FEZ1 ALG12 PREP TIAM1 CTSV ASRGL1 PHLDB3 IMPA2 PPP1CA NMT1 ZNF879 RAP1GDS1 NOL4L FST FRMD6 REEP2 DTX3 USP13 BRSK1 SLC38A2 HYCC1 ITGB1BP1 SGK1 HOXD10 BEND7 GFPT1 MTRF1L RAB38 CPVL VDAC2 TPBG ARHGAP23 PDE3B PLK3 ARHGAP32 CXCL14 TEAD2 SLC27A4 NUDT22 ABI2 LRRC8A H1-2 TNC TMEM154 RIOK3 METTL21A RFXAP PGAM1 ZNF750 BOC NPLOC4 WDR47 LDOC1 ZNF385A BARX2 RHBDL3 PALMD HERC4 TRIM29 ZRANB2 CAMK2D AP1M2 STK17A CYB5R4 RBPMS2 TTC3 SH3BP5 CMTM8 HES2 SACK1F SLC2A1 VCF1 CDC42EP1 C11orf68 ANGPTL4 COMMD8 EMC4 PHLDA3 B3GALT4 CENPV GOLGA7B POLR2G LDHA ESPN RNF39 SNX33 EVPL MMRN2 RTN1 LRRC27 ZC3H12A FUZ SH2D5 DNMT3A B4GALNT4 DUSP11 SLC16A1 GJB2 WDR91 LGALS3 TMEM121 CAPZA1 ALDH1A1 CDSN ETS2 SP140L AGPAT2 C1orf74 MERTK TOR2A CATSPERE CPAP CLDN3 ALMS1 PPP1R14C COXFA4L2 BAIAP2L2 PPM1K CHD6 NECTIN1 TP63 MLPH EPHA2 FBLN1 ATP5PD GATB RIOK2 MED15 MMP17 ADPRM MARCKSL1 KAZALD1 ZNF8 PROM2 BCAS4 GNA15 MVD COL17A1 TUBB6 OGDH PSMB2 AK1 CEP164 KRT5 CLP1 ADCY7 STK36 ADAMTSL5 WNT4 ACTL10 WBP2 MCL1 RUNDC3A GBA1 TSPAN33 NELL2 TNFAIP1 KIAA0513 ATP10D TSPO REXO1 TMEM141 ULK4 LAMA3 MBD2 TNS3 COASY DCLK1 NIBAN2 TNFSF8 GRAMD1A THBD ZNF239 NRBP1 GALNT16 SURF2 KRT17 MYOZ3 SLC13A5 TANC2 C6orf132 RNF150 AMMECR1 YIF1A N4BP1 RASSF4 LMNA TOR4A PRAG1 MYO18A GNB3 TKFC COL4A4 AP3B1 ANKRD9 DUSP14 ICA1 TNS4 ALDH4A1 PATL1 DSC2 ARPC3 RELA GJA1 HSD17B1 COLQ TINF2 CC2D1B TMEM63B TPM3 RTL5 LRRC75A RTL8A

Column: FEB4-7-1246.nxml--Gene_symbol
Caption: grade of ESCC patients were analyzed by a linear by linear association test. Eventually, **1**  The genes associated with the histological grade of ESCCTMEM108C3orf47CABC1CHPT1CACNA1EGNAZARNT2BRSK1CTXN1TUBLAD1TIAF1FGF11CA12GNA15JUPPKP1PPARDDSG3GOLGA7B
Genes (19): PKP1 COQ8A LAD1 BRSK1 FGF11 CHPT1 TMEM108 JUP PPARD CTXN1 GNAZ MYO18A GOLGA7B GNA15 CA12 CACNA1E TUB ARNT2 DSG3
